Paper: PMC8386194
Gene lists read by software from the paper's tables and supplementary files (Rummagene). Names were converted to human gene symbols, whatever the organism studied; row order is not kept.

Column: aab-64-345.nxml--Gene
Caption: Primers used in the present studyHIF1APDK4HSP27HSP60β-actinGAPDHRPL19
Genes (5): HSPD1, GAPDH, RPL19, HIF1A, PDK4
